Paper: PMC5522841
Source: Rummagene, which extracts columns of genes from supplementary tables. Genes are given as human symbols even where the study used another organism, and not in the table's order.

Column: fimmu-08-00851.nxml--miRNA_target
Caption: both RA and HC EV PBMCs. Stimulation changed expression [Abs (fold change) ≥0.4] of **3**  MicroRNAs (miRNAs) related to co-inhibitory receptors are upregulated in extracellular vesicles (EVs) following stimulationProgrammed death 1 (PD-1)RA PBMCRA SFMCPD-L1PD-L2TIM3CTLA4IRF9
Genes (5): HAVCR2 CTLA4 IRF9 CD274 PDCD1LG2
